Paper: PMC9767930 (part 6 of 6)
Source: Rummagene, which extracts columns of genes from supplementary tables. Genes are given as human symbols even where the study used another organism, and not in the table's order.

Column: 41398_2022_2279_MOESM2_ESM.xlsx-TA_D42vs22-Unnamed_1
Caption: Supplementary table 1
Genes (768): A1CF, A2M, AANAT, ABCA8, ABCC3, ABHD12B, ABLIM3, ACTN3, ADAM28, ADAMTS14, ADAMTS17, ADAMTSL1, AGT, AGTR1, AGTR2, ALDH1L2, ALPK1, ALPL, ANG, ANGPTL4, ANKRD1, ANKS4B, ANXA4, APBA1, APELA, APLNR, APOL4, AQP1, ARAP2, ARHGAP20, ARHGAP45, ARHGEF15, ASPN, ATF3, ATP13A5, ATP2B2, ATP8B1, AURKB, AVPI1, B3GAT2, B3GNT9, BARX1, BARX2, BCL3, BCL6B, BDKRB1, BGN, BHLHE40, BIRC5, BLM, BLNK, BRCA1, BRCA2, BRINP3, BSPRY, BTNL9, BUB1, C11orf52, C11orf87, C16orf54, C18orf54, C1R, C1S, C1orf115, C2CD4A, C3, C4A, C4B, C7, CACNA1E, CACNG6, CALML4, CARTPT, CASP4, CASS4, CCDC160, CCDC68, CCDC9B, CCL18, CCN3, CCNB2, CCNO, CD248, CD302, CD44, CDC20, CDC20B, CDC25A, CDC25C, CDC45, CDCA2, CDCA5, CDCA7L, CDCA8, CDH12, CDH2, CDH20, CDHR2, CDX4, CEACAM1, CEBPB, CEBPD, CEMIP, CENPA, CENPE, CENPF, CENPH, CENPU, CENPW, CERCAM, CFAP77, CFAP95, CFB, CFH, CFI, CHAF1A, CHRDL2, CHRM2, CILP, CIMIP1, CLDN2, CLDN4, CLEC18C, CLIC5, CLSPN, CNTN1, CNTN4, CNTN5, CNTNAP5, COBLL1, COL12A1, COL14A1, COL15A1, COL16A1, COL1A1, COL1A2, COL21A1, COL3A1, COL5A1, COL8A2, COPZ2, COXFA4L3, CP, CPA4, CPM, CPNE5, CPXM2, CPZ, CR1L, CRB2, CREB3L1, CRIPTO, CRISPLD2, CSF1R, CSGALNACT1, CSH1, CSMD1, CST1, CTLA4, CTSS, CXCL1, CXCL14, CXCL16, CXCL2, CXCL3, CXCL5, CXCL6, CXCL8, CYBRD1, CYP1B1, CYP24A1, CYP26A1, CYP26C1, CYP2J2, CYP2W1, CYP4F22, DACT2, DCDC2, DCN, DDC, DDIAS, DDR2, DEGS2, DEPDC1B, DEPP1, DIRAS2, DLGAP5, DLL1, DLL3, DLX2, DLX5, DLX6, DMBX1, DMRTA1, DNM3, DNMT3B, DPPA2, DPPA4, DSC1, DSCC1, DTL, DTX3L, DUOX2, DUOXA1, DUOXA2, DUSP2, E2F7, ECEL1, ECM2, EFEMP1, EGFL6, EGFR, ELMOD1, EMILIN1, EMX2, ENG, EOMES, EPAS1, EPHA5, EPHA6, EPHA7, EPN3, EPSTI1, EPYC, ERAP2, ERCC6L, ERVMER34-1, EXO1, F3, F5, FAM163A, FAM181A, FAM221B, FAM3D, FANCD2, FBLN5, FBXL8, FGF19, FGF4, FGF8, FGFBP3, FIBIN, FOLR1, FOS, FOXF1, FOXN4, G0S2, GABBR2, GABRA2, GABRE, GABRR1, GABRR3, GALNT5, GALP, GASK1A, GBP1, GBP2, GBP3, GDA, GDF10, GDF15, GDF3, GDF5, GGT5, GINS1, GINS2, GLDC, GLI3, GLRA2, GLTPD2, GNRH1, GOLGA7B, GOLT1A, GPAT3, GPNMB, GPR12, GPR132, GPR158, GPR17, GPR26, GPR88, GPRC5A, GPRIN3, GPX2, GREB1, GRM3, GRM8, GRPR, GSG1, GTSE1, GUCA2A, GXYLT2, GZMA, H2BC9, HASPIN, HELLS, HES5, HIC1, HJURP, HKDC1, HMGA1, HMGB2, HMGCS2, HMMR, HORMAD2, HOXA3, HOXA4, HOXA5, HOXB7, HPGD, HPSE2, HRH1, HRH3, HSD3B1, HSF4, HTR2C, HTRA3, IFI35, IFI44, IFI44L, IFIH1, IFIT2, IGDCC3, IGF1, IGFBP4, IGFBP7, IGFL2, IKZF1, IL1R1, IL33, IL33R, IL6, ILDR2, IMPG2, INSRR, INSYN2A, INSYN2B, IRF6, ISLR, ISM2, ITGA11, ITGB4, ITGB6, ITIH2, ITIH5, ITK, ITLN2, ITM2A, JUNB, KANK4, KAZALD1, KCNC2, KCND2, KCNE4, KCNJ9, KCNK3, KCTD8, KIF11, KIF12, KIF14, KIF15, KIF2C, KIF4A, KIFC1, KLF9, KLHDC7B, KLHL1, KLRG2, KNL1, KRT15, KRT17, KRT80, KRT81, L1TD1, LAMA3, LAMB3, LAYN, LCK, LCN12, LCNL1, LFNG, LGALS3, LGALS3BP, LGI3, LGR5, LGR6, LHX4, LHX5, LIF, LIN28A, LIN28B, LIPH, LMNB1, LMO7, LOC102724560, LONRF2, LOX, LRAT, LRRTM2, LTBP3, LUM, LURAP1L, LY6L, LYL1, M1AP, MAB21L2, MAD2L1, MAGEB17, MAN1A1, MAPK13, MARVELD3, MATN1, MATN2, MBP, MCIDAS, MCM10, MCM2, MCM5, MCM7, MCTP2, MFAP4, MFAP5, MFRP, MGLL, MGP, MICAL2, MISP, MKX, MLIP, MLPH, MME, MMP1, MMP14, MMP7, MMP9, MMRN1, MND1, MPZ, MPZL2, MPZL3, MSR1, MUC5AC, MUC5B, MUSTN1, MVP, MYBL2, MYCL, MYCN, MYOM2, MYOZ2, MYT1L, NANOG, NANOGP8, NCAM2, NCAPG, NCAPH, NCMAP, NCOA7, NDC80, NDRG1, NEK2, NES, NEUROD6, NFIA, NFIB, NFIC, NFIX, NFKBIZ, NMU, NNMT, NOS2, NPNT, NR1H4, NR4A3, NR6A1, NRAP, NRARP, NRROS, NRSN1, NSG2, NT5E, NTNG1, NTRK2, NUAK1, NUAK2, NUF2, NUP62CL, NUPR1, NUSAP1, NXPH4, OAS1, OC90, ODC1, OGN, OIP5, OLIG2, OLIG3, OMD, OMG, ORC1, OSMR, OTOG, OTX1, P4HA2, P4HA3, PALMD, PARM1, PARP12, PARP9, PAX7, PBK, PCDHAC2, PCK1, PDC, PDE6H, PDE7B, PDGFRB, PDGFRL, PDK4, PDYN, PENK, PGAM2, PHEX, PHGR1, PID1, PIF1, PIMREG, PKIB, PLA2R1, PLAUR, PLD1, PLEKHF1, PLIN5, PLK1, PLK4, PLOD1, PLPPR4, PLSCR4, PODN, PODXL, POMC, POU3F3, POU5F1, PPARG, PPFIA2, PPIC, PPP1R3G, PRDM6, PRG4, PRIM1, PRLR, PRR5-ARHGAP8, PRTG, PSG4, PSMB8, PTGDS, PTGES, PTGIR, PTN, PTPRR, PTPRT, PTPRZ1, RAB27B, RAB3C, RAB6C, RAD51AP1, RAD54L, RASSF6, RBP2, RBP3, RETREG1, RGCC, RGS13, RGS5, RGS7BP, RIPPLY3, RMI2, RNASE4, RNF128, RPE65, RPH3A, RPRML, RRAD, RSPO1, RUMY1, RUMY2, RUMY3, RUMY4, RUNX1, RUNX2, S100P, SALL1, SALL4, SAMD9, SAT1, SBK2, SCEL, SCG2, SCN2A, SCN3B, SCN4A, SELENOP, SERPINA3, SERPINA4, SERPINB2, SERPINF2, SFRP2, SGMS2, SGO1, SHISAL2B, SKA1, SKA3, SKAP2, SKIDA1, SLC17A8, SLC22A3, SLC22A4, SLC22A5, SLC26A7, SLC27A2, SLC28A3, SLC2A5, SLC30A10, SLC38A11, SLC39A12, SLC40A1, SLC46A3, SLC4A10, SLC4A4, SLC4A5, SLC5A7, SLC6A17, SLC6A20, SLC6A3, SLC6A5, SLC7A14, SLC7A2, SLC7A3, SLC7A7, SLCO1C1, SLFN11, SMARCA2, SMOC2, SNAP25, SNTG1, SOD3, SOST, SOWAHA, SOWAHB, SOX1, SOX2, SOX21, SOX3, SP110, SP140L, SP5, SP8, SPARCL1, SPC25, SPDYC, SPHKAP, SPINT1, SPOCK2, SPOCK3, SQOR, SRGN, SRPX2, SSTR1, STARD10, STEAP4, STIL, STING1, SULT1E1, SV2B, SVEP1, SYNC, SYNPO2, TACC3, TBC1D2, TBL1Y, TBX15, TBXT, TC2N, TCAF2, TEK, TENT5B, TERT, TFF1, TFF3, TGFB3, TGFBI, THBS2, THRB, TICAM1, TIMP3, TINAGL1, TKTL1, TLE2, TM4SF1, TM4SF5, TMBIM1, TMCO4, TMEM139, TMEM151A, TMEM176A, TMEM176B, TMEM26, TMEM40, TMEM72, TMEM88, TMPRSS15, TMSB15A, TNFAIP6, TNFSF10, TNNT2, TNR, TNS2, TOP2A, TPBGL, TPH1, TRADD, TREM1, TREML2, TRH, TRIB3, TRIM67, TRIM71, TRPA1, TSGA10IP, TSPAN1, TTK, TTR, TUBA4A, TYR, TYRP1, UBA7, UBE2C, UGT1A1, UGT2B10, UHRF1, ULBP2, UNC13C, USH1C, USP44, VDR, VEGFA, VENTX, VRTN, VSIR, VWDE, VWF, WDHD1, WFIKKN1, WFIKKN2, WNT1, WNT4, WNT7B, WNT8B, ZBTB16, ZFP36, ZNF208, ZNF257, ZNF469, ZNF488, ZNF695, ZNF730, ZNF90, ZSCAN10

Column: 41398_2022_2279_MOESM2_ESM.xlsx-TA_D42vs22-Unnamed_2; 41398_2022_2279_MOESM2_ESM.xlsx-TA_D42vs22-Unnamed_3
Caption: Supplementary table 1
Genes (770): A1CF, A2M, AANAT, ABCA8, ABCC3, ABHD12B, ABLIM3, ACTN3, ADAM28, ADAMTS14, ADAMTS17, ADAMTSL1, AGT, AGTR1, AGTR2, ALDH1L2, ALPK1, ALPL, ANG, ANGPTL4, ANKRD1, ANKS4B, ANXA4, APBA1, APELA, APLNR, APOL4, AQP1, ARAP2, ARHGAP20, ARHGAP45, ARHGEF15, ASPN, ATF3, ATP13A5, ATP2B2, ATP8B1, AURKB, AVPI1, B3GAT2, B3GNT9, BARX1, BARX2, BCL3, BCL6B, BDKRB1, BGN, BHLHE40, BIRC5, BLM, BLNK, BRCA1, BRCA2, BRINP3, BSPRY, BTNL9, BUB1, C11orf52, C11orf87, C16orf54, C18orf54, C1R, C1S, C1orf115, C2CD4A, C3, C4A, C4B, C7, CACNA1E, CACNG6, CALML4, CARTPT, CASP4, CASS4, CCDC160, CCDC68, CCDC9B, CCL18, CCNB2, CCNO, CD248, CD302, CD44, CDC20, CDC20B, CDC25A, CDC25C, CDC45, CDCA2, CDCA5, CDCA7L, CDCA8, CDH12, CDH2, CDH20, CDHR2, CDX4, CEACAM1, CEBPB, CEBPD, CEMIP, CENPA, CENPE, CENPF, CENPH, CENPU, CENPW, CERCAM, CFAP77, CFAP95, CFB, CFH, CFI, CHAF1A, CHRDL2, CHRM2, CILP, CIMIP1, CLDN2, CLDN4, CLEC18C, CLIC5, CLSPN, CNTN1, CNTN4, CNTN5, CNTNAP5, COBLL1, COL12A1, COL14A1, COL15A1, COL16A1, COL1A1, COL1A2, COL21A1, COL3A1, COL5A1, COL8A2, COPZ2, COXFA4L3, CP, CPA4, CPM, CPNE5, CPXM2, CPZ, CR1L, CRB2, CREB3L1, CRIPTO, CRISPLD2, CSF1R, CSGALNACT1, CSH1, CSMD1, CST1, CTLA4, CTSS, CXCL1, CXCL14, CXCL16, CXCL2, CXCL3, CXCL5, CXCL6, CXCL8, CYBRD1, CYP1B1, CYP24A1, CYP26A1, CYP26C1, CYP2J2, CYP2W1, CYP4F22, DACT2, DCDC2, DCN, DDC, DDIAS, DDR2, DEGS2, DEPDC1B, DEPP1, DIRAS2, DLGAP5, DLL1, DLL3, DLX2, DLX5, DLX6, DMBX1, DMRTA1, DNM3, DNMT3B, DPPA2, DPPA4, DSC1, DSCC1, DTL, DTX3L, DUOX2, DUOXA1, DUOXA2, DUSP2, E2F7, ECEL1, ECM2, EFEMP1, EGFL6, EGFR, ELMOD1, EMILIN1, EMX2, ENG, EOMES, EPAS1, EPHA5, EPHA6, EPHA7, EPN3, EPSTI1, EPYC, ERAP2, ERCC6L, ERVMER34-1, EXO1, F3, F5, FAM163A, FAM181A, FAM221B, FAM3D, FANCD2, FBLN5, FBXL8, FGF19, FGF4, FGF8, FGFBP3, FIBIN, FOLR1, FOS, FOXF1, FOXN4, G0S2, GABBR2, GABRA2, GABRE, GABRR1, GABRR3, GALNT5, GALP, GASK1A, GBP1, GBP2, GBP3, GDA, GDF10, GDF15, GDF3, GDF5, GGT5, GINS1, GINS2, GLDC, GLI3, GLRA2, GLTPD2, GNRH1, GOLGA7B, GOLT1A, GPAT3, GPNMB, GPR12, GPR132, GPR158, GPR17, GPR26, GPR88, GPRC5A, GPRIN3, GPX2, GREB1, GRM3, GRM8, GRPR, GSG1, GTSE1, GUCA2A, GXYLT2, GZMA, H2BC9, HASPIN, HELLS, HES5, HIC1, HJURP, HKDC1, HMGA1, HMGB2, HMGCS2, HMMR, HORMAD2, HOXA3, HOXA4, HOXA5, HOXB7, HPGD, HPSE2, HRH1, HRH3, HSD3B1, HSF4, HTR2C, HTRA3, IFI35, IFI44, IFI44L, IFIH1, IFIT2, IGDCC3, IGF1, IGFBP4, IGFBP7, IGFL2, IKZF1, IL1R1, IL33, IL33R, IL6, ILDR2, IMPG2, INSRR, INSYN2A, INSYN2B, IRF6, ISLR, ISM2, ITGA11, ITGB4, ITGB6, ITIH2, ITIH5, ITK, ITLN2, ITM2A, JUNB, KANK4, KAZALD1, KCNC2, KCND2, KCNE4, KCNJ9, KCNK3, KCTD8, KIF11, KIF12, KIF14, KIF15, KIF2C, KIF4A, KIFC1, KLF9, KLHDC7B, KLHL1, KLRG2, KNL1, KRT15, KRT17, KRT80, KRT81, L1TD1, LAMA3, LAMB3, LAYN, LCK, LCN12, LCNL1, LFNG, LGALS3, LGALS3BP, LGI3, LGR5, LGR6, LHX4, LHX5, LIF, LIN28A, LIN28B, LIPH, LMNB1, LMO7, LONRF2, LOX, LRAT, LRRTM2, LTBP3, LUM, LURAP1L, LY6L, LYL1, M1AP, MAB21L2, MAD2L1, MAGEB17, MAN1A1, MAPK13, MARVELD3, MATN1, MATN2, MBP, MCIDAS, MCM10, MCM2, MCM5, MCM7, MCTP2, MFAP4, MFAP5, MFRP, MGLL, MGP, MICAL2, MISP, MKX, MLIP, MLPH, MME, MMP1, MMP14, MMP7, MMP9, MMRN1, MND1, MPZ, MPZL2, MPZL3, MSR1, MUC5AC, MUC5B, MUSTN1, MVP, MYBL2, MYCL, MYCN, MYOM2, MYOZ2, MYT1L, NANOG, NANOGP8, NBL1, NCAM2, NCAPG, NCAPH, NCMAP, NCOA7, NDC80, NDRG1, NEK2, NES, NEUROD6, NFIA, NFIB, NFIC, NFIX, NFKBIZ, NMU, NNMT, NOS2, NPNT, NR1H4, NR4A3, NR6A1, NRAP, NRARP, NRROS, NRSN1, NSG2, NT5E, NTNG1, NTRK2, NUAK1, NUAK2, NUF2, NUP62CL, NUPR1, NUSAP1, NXPH4, OAS1, OC90, ODC1, OGN, OIP5, OLIG2, OLIG3, OMD, OMG, ORC1, OSMR, OTOG, OTX1, P4HA2, P4HA3, PAK6, PALMD, PARM1, PARP12, PARP9, PAX7, PBK, PCDHAC2, PCK1, PDC, PDE10A, PDE6H, PDE7B, PDGFRB, PDGFRL, PDK4, PDYN, PENK, PGAM2, PHEX, PHGR1, PID1, PIF1, PIMREG, PKIB, PLA2R1, PLAUR, PLD1, PLEKHF1, PLIN5, PLK1, PLK4, PLOD1, PLPPR4, PLSCR4, PODN, PODXL, POMC, POU3F3, POU5F1, PPARG, PPFIA2, PPIC, PPP1R3G, PRDM6, PRG4, PRIM1, PRLR, PRR5-ARHGAP8, PRTG, PSG4, PSMB8, PTGDS, PTGES, PTGIR, PTN, PTPRR, PTPRT, PTPRZ1, RAB27B, RAB3C, RAB6C, RAD51AP1, RAD54L, RASSF6, RBP2, RBP3, RETREG1, RFLNA, RGCC, RGS13, RGS5, RGS7BP, RIPPLY3, RMI2, RNASE4, RNF128, RPE65, RPH3A, RPRML, RRAD, RSPO1, RUMY1, RUMY2, RUMY3, RUMY4, RUNX1, RUNX2, S100P, SALL1, SALL4, SAMD9, SAT1, SBK2, SCEL, SCG2, SCN2A, SCN3B, SCN4A, SELENOP, SERPINA3, SERPINA4, SERPINB2, SERPINF2, SFRP2, SGMS2, SGO1, SHISAL2B, SKA1, SKA3, SKAP2, SKIDA1, SLC17A8, SLC22A3, SLC22A4, SLC22A5, SLC26A7, SLC27A2, SLC28A3, SLC2A5, SLC30A10, SLC38A11, SLC39A12, SLC40A1, SLC46A3, SLC4A10, SLC4A4, SLC4A5, SLC5A7, SLC6A17, SLC6A20, SLC6A3, SLC6A5, SLC7A14, SLC7A2, SLC7A3, SLC7A7, SLCO1C1, SLFN11, SMARCA2, SMOC2, SNAP25, SNTG1, SOD3, SOST, SOWAHA, SOWAHB, SOX1, SOX2, SOX21, SOX3, SP110, SP140L, SP5, SP8, SPARCL1, SPC25, SPDYC, SPHKAP, SPINT1, SPOCK2, SPOCK3, SQOR, SRGN, SRPX2, SSTR1, STARD10, STEAP4, STIL, STING1, SULT1E1, SV2B, SVEP1, SYNC, SYNPO2, TACC3, TBC1D2, TBL1Y, TBX15, TBXT, TC2N, TCAF2, TEK, TENT5B, TERT, TFF1, TFF3, TGFB3, TGFBI, THBS2, THRB, TICAM1, TIMP3, TINAGL1, TKTL1, TLE2, TM4SF1, TM4SF5, TMBIM1, TMCO4, TMEM139, TMEM151A, TMEM176A, TMEM176B, TMEM26, TMEM40, TMEM72, TMEM88, TMPRSS15, TMSB15A, TNFAIP6, TNFSF10, TNNT2, TNR, TNS2, TOP2A, TPBGL, TPH1, TRADD, TREM1, TREML2, TRH, TRIB3, TRIM67, TRIM71, TRPA1, TSGA10IP, TSPAN1, TTK, TTR, TUBA4A, TYR, TYRP1, UBA7, UBE2C, UGT1A1, UGT2B10, UHRF1, ULBP2, UNC13C, USH1C, USP44, VDR, VEGFA, VENTX, VRTN, VSIR, VWDE, VWF, WDHD1, WFIKKN1, WFIKKN2, WNT1, WNT4, WNT7B, WNT8B, ZBTB16, ZFP36, ZNF208, ZNF257, ZNF469, ZNF488, ZNF695, ZNF730, ZNF90, ZSCAN10

Column: 41398_2022_2279_MOESM3_ESM.xlsx-Neurotransmission-Gene
Caption: neurotransmission, and stress-related genes (detailed in Supplementary Fig. 9, Supplementary Fig. 10, Supplementary Table **2**)  Supplementary table 2
Genes (53): ACHE, ADORA1, ADORA2A, ADORA2B, ADORA3, ADRA1A, CHAT, CHRM2, CHRNA2, CHRNA4, CHRNB3, DDC, DRD1, DRD2, DRD4, GABBR1, GABBR2, GABRA1, GABRA2, GABRA3, GABRA5, GABRB3, GABRG3, GABRR1, GAD1, GAD2, GLRA2, GLRA3, GRIA1, GRIA2, GRIA4, GRIK2, GRIK3, GRIN1, GRIN2A, GRIN2B, GRIN2C, GRIN2D, GRIN3A, GRM1, GRM3, GRM5, GRM8, HNMT, HTR2C, SHMT1, SLC17A6, SLC17A7, SLC1A1, SLC1A2, SLC1A3, TH, TPH1
